Paper: PMC7048625
Source: Rummagene, which extracts columns of genes from supplementary tables. Genes are given as human symbols even where the study used another organism, and not in the table's order.

Column: mmc2.xlsx-Sheet1-Unnamed_2
Genes (36): PPP1R2, TSC22D3, CD8A, FLT3LG, TMC6, ZNF609, TBCC, ABT1, THUMPD1, GZMM, KLF9, KAT6A, TMEM259, CD8B, ARHGAP8, RBM3, CAMLG, SLC16A7, CDKN2AIP, ZEB1, APBA2, PRR5, GADD45A, LEPROTL1, ZNF91, HAUS3, PRF1, DNAJB1, ZNF22, ZFP36L2, TLE5, SF1, LIME1, PF4, SRSF7, VAMP2

Column: mmc2.xlsx-Sheet1-Unnamed_3
Genes (28): PPP4R3A, XCL1, FGF18, PSMD4, ZNF528, BCL2, TINAGL1, ZNF747, FZR1, PDLIM4, CDC5L, NCR1, ATL2, MCM3AP, FUT5, IGFBP5, MRC2, TCTN2, TBXA2R, XCL2, ADARB1, PRX, SPN, ALDH1B1, SLC30A5, LDB3, ZNF205, MAPRE3

Column: mmc2.xlsx-Sheet1-Unnamed_4
Genes (28): FCRL2, HLA-DOB, DTNB, CCR9, GLDC, PNOC, OSBPL10, BLK, BLNK, HLA-DQA1, MS4A1, SCN3A, CR2, ABCB4, GNG7, SPIB, COCH, BACH2, BCL11A, IGL, MEF2C, TCL1A, QRSL1, CD72, CD19, SLC15A2, TNFRSF17, MICAL3

Column: mmc2.xlsx-Sheet1-Unnamed_5
Genes (97): IFI35, ELF1, IL15, TRAFD1, PARP12, IFIH1, IL7, SAMD9, TDRD7, EIF2AK2, PARP14, TRIM14, HERC6, UBE2L6, ISG15, C1S, IFI44L, IFITM3, BST2, EPSTI1, IFI27, TXNIP, SP110, CXCL10, OAS1, CASP1, TMEM140, LGALS3BP, CSF1, RNF31, PNPT1, UBA7, USP18, PSMB8, IRF2, TRIM25, SAMD9L, DDX60, PSME1, LAMP3, CXCL11, WARS1, IFI44, NCOA7, B2M, GBP4, TRIM26, CNP, PSMA3, CCRL2, IL4R, TRIM21, HLA-C, IFITM2, IFI30, SLC25A28, GMPR, IRF1, PSMB9, OGFR, IFIT3, BATF2, CMPK2, NMI, IFITM1, STAT2, PARP9, MOV10, NUB1, MX1, TRIM5, DHX58, RTP4, ISG20, TAP1, GBP2, CD74, CMTR1, IRF9, RSAD2, PROCR, PLSCR1, SELL, LAP3, RIPK2, OASL, CD47, MVB12A, TENT5A, CASP8, HELZ2, LY6E, IRF7, LPAR6, PSME2, IFIT2, ADAR

Column: mmc2.xlsx-Sheet1-Unnamed_6
Genes (121): HCK, HLA-DQB1, TRIM5, OAS1, CCL4L2, STAR, HLA-DPB1, CCL21, WNT5A, HLA-DRB4, IRF3, CCL26, MRC1, CAMK2G, CCL18, HFE, IFNG, CD58, IRF1, B2M, CCL19, TRIM8, TRIM68, PTAFR, SYNCRIP, CCL11, JAK1, TRIM34, IRF4, DAPK1, HLA-A, TRIM38, PRKCD, IRF5, PML, AQP4, CCL8, CCL3L3, CCL23, OAS2, CRIPTO, CCL20, TRIM31, FCGR1A, CD44, MID1, CCL3L1, CCL13, CX3CL1, HLA-G, HLA-C, IFNGR2, AIF1, IRF9, CCL5, XCL1, IFNGR1, CCL4, TLR3, IFI30, EPRS1, ASS1, TRIM62, SP100, HLA-DQA2, CAMK2D, CAMK2B, CCL25, HLA-E, DAPK3, IRF8, CIITA, HLA-DQB2, HLA-DRA, VCAM1, LGALS9, GBP6, ICAM1, GAPDH, HLA-DRB3, CCL2, HLA-DPA1, ACOD1, IRF7, XCL2, OAS3, TRIM21, IL12B, CCL7, HLA-DRB1, CCL1, CCL15, GBP5, CCL17, IL12RB1, EDN1, JAK2, OASL, IRF2, TRIM22, CCL24, HLA-F, NOS2, CCL16, GBP1, CCL22, RPL13A, CCL3, GBP2, TRIM26, TRIM25, SLC26A6, MT2A, HLA-DQA1, IRF6, HLA-DRB5, NCAM1, STAT1, CAMK2A, HLA-B, CCL14

Column: mmc2.xlsx-Sheet1-Unnamed_7
Genes (173): AR, ECM2, FAM169A, PTPRG, EBPL, ITPR2, CRLS1, CST1, SALL1, ACE2, SHLD2, BOK, VEGFD, C1orf53, GRHPR, GFRA1, VLDLR, NUDT6, SLC47A1, ABHD6, MERTK, SMPX, TPRG1, SLC4A4, MME, ADH6, GPAM, DYNC1I1, GNAI1, DNAJC12, SPRYD7, IRX3, SLC6A12, EPHB2, REG1A, TMEM100, ANKFN1, KCNK1, LGR5, GRK3, CAP2, TTC9, RHBG, H2AC8, DCXR, RTP3, THBS4, AOX1, HHAT, CDK6, TMEM245, ZNRF3, CPPED1, SLC22A11, ASPSCR1, PRAG1, ASAP2, PRR5L, ALDH3A1, CDC14B, HOGA1, SLC2A12, ACSM3, NKD1, ACTN2, PLAAT2, MAP3K8, DPP4, SLC17A1, SLC16A10, UBXN10, AQP9, FGF13, YPEL1, ACSL6, FITM2, CAVIN2, PDK1, SLC13A3, BAMBI, FAM3B, SELENBP1, SNAI2, PHLPP1, CTNNBL1, HABP4, GLUL, TTPA, HSD11B1, TENM2, HPD, ODAM, REG3A, SPARCL1, INSIG2, ALDH1L1, SEPTIN4, DSG1, HLF, MTHFD1, AXIN2, FAM8A1, ACSS3, TRIB2, PREB, PAGE4, CORIN, ESRRG, SLC16A11, RBP1, CYP2E1, FAS, UST, BIK, PHYHIPL, NEK3, GLYAT, BMP4, TMEM64, HEPACAM, GPHN, GSTM2, SEC14L2, ABCB11, SLC1A2, SLC25A30, KCNJ8, SLC16A1, CLDN2, AQP11, CYP3A4, ALDH3A2, TBX3, FRMD3, TNFRSF19, IFT70A, HIBADH, HSDL2, EXPH5, ADRB2, AMACR, PDK4, NAGS, CD36, FIRRM, PLPPR1, WASHC3, CTNNA2, AQP6, ACSL5, SRD5A2, TSPAN5, CYP1A1, RUNDC3B, TBCK, IRS1, RHOBTB1, ABCG2, CYP8B1, SLCO1B1, RAB11FIP2, SULT1B1, SLC16A4, C20orf204, AADAC, HTR2B, CCDC170, NUBPL, SLC22A4, ZNF385B, SLC5A6, PANX1, MYRIP
